Paper: PMC11147771
Source: Rummagene, which extracts columns of genes from supplementary tables. Genes are given as human symbols even where the study used another organism, and not in the table's order.

Column: 41375_2024_2264_MOESM2_ESM.xlsx-S3_Gene_panel-Gene_name
Genes (205): DNM2 EP300 SMC1A BIRC3 RAD21 TET1 TET3 PDGFRB KDM5A PBX1 UBA2 KIF2B NALCN ERG AKAP6 CREBBP USP6 ARID5B STAB2 MLLT10 EPOR TAL2 LEF1 TYK2 WT1 ABL1 USP7 IGF1R CD200 CEP43 JARID2 CRLF2 ATG16L1 FAT2 ABL2 PTEN PTPN11 BLNK TAL1 KDM6B SOX8 CNOT3 CDKN2A MYB PDE4DIP TLX3 CARD11 MPDZ LCK MLH3 MAGI1 CTR9 ECT2L NR3C1 TUSC3 TLX1 ZIM2 TBL1XR1 KDM6A SETD2 RANBP2 IKZF2 NSD2 SLC25A6 NOTCH1 ARID1A LMO2 CDKN2B MYBL2 IDH1 STAT5B ETV6 CSF1R PEAK1 BTK ZMYM2 PKHD1L1 TRIM13 CDH18 JAK3 MUC5B FH KALRN TP53 RB1 IGF2R SMC3 SUZ12 NT5C2 AKT2 NKX2-1 RPL10 RYR1 PRRT2 PIK3R1 MYC JAK1 FAT1 BTG1 EBF1 CTCF PCDHB11 ATM DNMT3A TPMT RUNX1 PAX5 CCND2 TRAF2 CDKN1B NR3C2 PTPN14 JAK2 UNC5D DMD IDH2 MYO5B FLT3 STAG2 TENM2 RPL5 HERC1 CHD4 HMCN1 FAT4 CSMD1 FPGS LMO1 MAGEC1 MSH3 TRPM2 MSH2 BRAF BTLA ADARB2 CSMD2 DST PTPRG FBXW7 USP9X HNRNPK PKD1L1 NUP214 NF1 IKZF3 MDM2 FAT3 NOTCH2 PMS2 NT5C3A IL7R USP8 NPM1 SH2B3 KMT2C PHF6 CHEK2 KIT TOX TCF12 CHD8 PTPN13 PDZD2 RPL11 CHD1 KMT2A ANK3 GRM1 MUC16 VPREB1 IRF8 IKZF1 MSH6 MAGI2 BRINP3 GATA3 KMT2D MLH1 FLT4 NSD1 BCL11B EZH2 TP53INP1 ASMTL ADAMTS16 EED MAGEC3 GATA2 KRAS ANKHD1 GRM3 NRAS MEF2C MUC4 RUNX1T1 RELN ALK BANP TP53BP2 RAG2 TET2 U2AF1 RAG1 GSTA2 TLE4

Column: 41375_2024_2264_MOESM2_ESM.xlsx-S4_Frequencies_of_subgroups-Subgroup
Genes (6): NKX2-1 TAL2 LMO1 TLX3 TLX1 HOXA13

Column: 41375_2024_2264_MOESM2_ESM.xlsx-S5_fusion_genes-Gene_1_symbol_5end_fusion_partner
Genes (36): TRB KMT2A HBS1L TRA RPTOR ATP5MG HOXA9 SET TLX1 AFF1 NKX2-1 ABRACL HOXA3 TTYH3 RUNX1 PICALM EIF4A1 CDK6 RPL30 ELL PGPEP1 PTMA ZEB2 TLX3 MRRF NUP214 HOXA10 RPP30 MLLT10 STIL LMO2 BCR TAL1 GSE1 TCF7 JAZF1

Column: 41375_2024_2264_MOESM2_ESM.xlsx-S5_fusion_genes-Gene_2_symbol_3end_fusion_partner
Genes (45): HNRNPK TRB DDX5 GNAS SEPTIN11 SLC25A37 TAL1 EVX1 RHOA HMGB1 TRG SATB1 NUP214 TLX1 MLLT1 HOXA13 NCOR2 HOXA9 PICALM CCNG2 TOP2B AKAP13 AFDN PGPEP1 PTP4A1 HADHA HOXA10 TRA BRD1 RPP30 SPI1 UBE4A NR3C1 SPTAN1 RPL30 KMT2A ANP32B BMI1 MYB BCL11B ELL PTMA ABL1 TLX3 MLLT10

Column: 41375_2024_2264_MOESM2_ESM.xlsx-S5_fusion_genes-Gene_1_id_5end_fusion_partner
Genes (34): PICALM BCR TTYH3 HBS1L ABRACL ZEB2 CDK6 HOXA9 KMT2A TLX3 GSE1 LMO2 TAL1 ATP5MG RUNX1 NKX2-1 PTMA NUP214 TLX1 ELL MLLT10 AFF1 STIL EIF4A1 RPTOR PGPEP1 MRRF RPP30 JAZF1 RPL30 HOXA10 SET HOXA3 TCF7

Column: 41375_2024_2264_MOESM2_ESM.xlsx-S5_fusion_genes-Gene_2_id_3end_fusion_partner
Genes (41): SATB1 TLX1 BMI1 AFDN PICALM HMGB1 PGPEP1 HOXA9 KMT2A HNRNPK NUP214 TLX3 SLC25A37 SEPTIN11 BRD1 ELL MYB RHOA ABL1 RPP30 DDX5 MLLT10 RPL30 BCL11B AKAP13 SPI1 NR3C1 PTP4A1 MLLT1 UBE4A HADHA PTMA TAL1 GNAS HOXA10 TOP2B EVX1 CCNG2 ANP32B SPTAN1 HOXA13

Column: 41375_2024_2264_MOESM2_ESM.xlsx-S9_variants-GeneName; 41375_2024_2264_MOESM2_ESM.xlsx-S9_variants-GeneID
Genes (152): IKZF1 ANK3 PTPRG SH2B3 PCDHB11 TP53BP2 CDKN1B NOTCH1 MEF2C MYB RAG1 NRAS PDZD2 NSD2 USP9X MYO5B HMCN1 TLX3 AKT2 JARID2 USP7 SMC1A MAGI1 FLT4 TUSC3 ABL2 ALK CSMD2 ZMYM2 MAGEC3 BRAF USP8 EPOR GRM3 CDKN2A TET1 CREBBP IGF1R NF1 CHD1 BCL11B VPREB1 NKX2-1 CSMD1 CHD4 TET2 KIT TRAF2 IDH2 ETV6 ARID1A PDGFRB SUZ12 MPDZ RANBP2 CHD8 JAK2 PRRT2 EZH2 FLT3 RB1 STAT5B DNMT3A HNRNPK MSH3 NALCN KDM6A PAX5 JAK1 MYBL2 PTEN TPMT ADAMTS16 TP53 TLX1 TLE4 CDKN2B TRPM2 STAB2 ANKHD1 GRM1 CHEK2 WT1 NR3C2 KRAS ECT2L IKZF3 ARID5B TYK2 DST IGF2R NUP214 AKAP6 RPL5 HERC1 STAG2 KMT2D MSH2 FAT4 PEG3 ADARB2 SETD2 PKHD1L1 BANP KDM5A DMD U2AF1 RUNX1T1 CDH18 EP300 RYR1 ANKHD1-EIF4EBP3 RPL11 KMT2A PHF6 DNM2 FAT3 JAK3 SOX8 FAT2 IL7R PKD1L1 PTPN11 MAGEC1 GATA3 KALRN TOX PTPN13 LEF1 IKZF2 PTPN14 NT5C3A CTCF FAT1 RUNX1 CCND2 USP6 EBF1 CNOT3 MAGI2 ATM RELN RAG2 CEP43 CSF1R TENM2 KIF2B MDM2 SMC3 KDM6B PMS2 FBXW7

Column: 41375_2024_2264_MOESM2_ESM.xlsx-S10_DMRs-Unnamed_5
Genes (1841): NRXN1 IL17RD KY B3GALNT1 CDIP1 CST6 CNRIP1 ADGRD1 KCNIP1 GIMAP8 HRH3 PLPP4 P2RY2 TFPI2 FHL2 ALS2CL SYNM MAP2 ELOVL4 CAV1 RCC2 DENND2C GABRB1 RIPPLY2 TENT5A NME5 ALDOC TSPAN13 SOX7 MACROH2A2 CA8 LIFR BNC1 OTOP2 PARD3B NTF3 UCP1 HSD11B2 COL9A2 HOPX EPHX3 TRIM59 LBX2 KDF1 SMIM43 OLIG2 LATS2 LGR4 YAP1 SCARA5 RASAL1 WNT2 IMPA2 NEUROG3 OLIG3 KIF16B HMX2 CPQ SLC17A6 GRB7 ORAI3 GPR63 MIS18BP1 PDLIM4 RASSF1 PACSIN1 ADGRL2 INS-IGF2 CHST8 CLDN6 LMX1A SLC1A2 TRNP1 COMMD3 ERBB3 CNPY1 ANGPTL5 GFRA2 CLVS2 CCDC185 TRIOBP TNFRSF11B SLC30A3 CCKBR LIPG RND3 RTN2 SDC4 HOXB8 PTH2R FAM114A1 TRH SLC30A10 LRP1B HAGHL TEKT1 IRAK3 PCDHB15 NPY5R CDX2 C12orf42 FOXL2 SIM2 CPVL PTPN21 LTA EXOC6B TSPAN2 SBSPON NMRK2 RPH3A FAM50B SEC14L5 SLITRK3 ZSCAN18 RDH13 PIEZO2 ENPP5 ADGB ZIC1 KRT7 RGL3 CAVIN1 PVR PCDHA7 FNDC4 RASAL2 CAST SELENOV MARCKS TBPL2 GJB6 NKX6-3 SSH3 PCDH17 MAPK15 RPL26L1 HMCN1 GRPEL2 PITX2 DIXDC1 ADM5 CRACDL MTMR7 DES POMC FAM131C SRGAP1 CWH43 ADAMTS14 PAX7 DIRAS3 ANO5 MATN2 RARB IRS2 RAB3C SLC34A2 MME NR2E1 LOXL2 C1orf115 NKX2-2 TRIM58 RSPO2 SLAIN1 ZNF311 VAT1L GPR12 COL1A1 ZIC4 DST SHH CD276 PNMT PRDM14 CACNA1G CSNK1G3 SKIDA1 PHYHIPL RHOB SEPTIN5 OTX2 NNAT EN2 CITED4 H4C4 IRF4 LRFN5 PLA2G7 KNDC1 CFAP65 GPR6 PTPRK AP3B2 SFRP4 RNLS DEUP1 LOXL1 SNAP91 CYP4X1 CD164L2 TCL1A KCNB1 LIN7A NKX3-2 FBLN2 MMP11 MYCL SLC25A13 CHL1 ARHGEF28 ISM1 MAST4 GDAP1L1 TSPYL5 FBXL19 SACK1H SLITRK1 WRAP73 PLAAT1 LMCD1 EVC2 KCNK1 DUSP4 MEGF10 GALR1 RHCG COMP SKAP2 LAMC2 HOXA1 PAX6 SLC5A7 GNG4 PRAC1 SCNN1B RAD51AP2 IL6R SLC16A12 KDR CBLN1 KCNS3 SLC5A8 MAPT NTSR2 CPXM2 TTPA SLC46A1 ZNF365 RASA3 TAFA2 TRIM72 SFRP5 UNKL DBX1 RFX4 NOTO SCARF2 RUNDC3B ERN2 CDH6 DHDH ALX4 OVOL1 SMPD3 PCDH10 PNMA8B GHR CHRNA3 GPR78 GOLT1A MCF2L2 HOXA2 DACT2 CDO1 LYN ZSCAN23 RUFY1 DZIP1 GRHL3 RGS7 SCN1B CRMP1 HTR4 IRF5 ABCC8 SLC32A1 EPHA7 PAH COL4A2 PCDHB2 SIX1 RAB38 CELF4 BMP4 PHACTR2 SH3RF2 SDR42E1 TBR1 ERBB2 WDR17 FAM43A KCNK15 SYDE2 ABCC3 SLC6A5 ZAR1 NID2 ABR GLRA1 SLIT1 ZFAND1 FLRT2 HAP1 AGBL4 GRIK2 TET2 LGI2 SLC38A10 NLRP14 ST14 CYP39A1 POLL PERP BCAR1 ARTN TBX2 ESRRG SNED1 ZNF433 FBXO44 NUAK2 MYO10 NKX2-4 CSRP2 OCLN CDH18 CCDC169 PRRG4 ZNF860 PDK4 SLC41A1 GABRG2 BRD2 ACADL TAC1 HOXD3 BORCS8-MEF2B NEFM ASCL2 MATN4 HOXD10 KCNA4 RAB34 HMGCLL1 CCDC116 HOMER3 SELENOK KLC3 UCN TMEM163 TTC23L MAP3K20 SLC8A3 FCHSD1 SYT2 SMOC1 VSTM2A GALNT11 WDFY4 TNXB DKK1 SLC6A1 SCRN1 PRELID2 MEI1 HTR1A EPB41L3 SRRM3 SOX1 COMT TNFRSF19 GPR158 NDRG4 LRRIQ1 TAGLN3 CCNA1 HOXA11 TFAP2A ALPL AMER2 SFRP2 NR4A2 LTB KCTD8 HS3ST1 USP31 GDNF SLC6A15 TUSC3 MAGI2 PAX9 RNF135 INSYN2A RAB36 BTG4 SOX21 MB21D2 PCDHGA4 STK33 PDE11A GSC JUP PDX1 CALD1 MLF1 FBLL1 TSPAN15 APCDD1L ARMC3 SLC26A5 FZD4 EDIL3 DIO3 CYP7B1 ASCL1 PENK SLC22A15 KLK10 UCHL1 TP53I11 GIPC2 HOXA6 RASSF10 EMX2 ISL1 NMU ADGRB1 FOXD3 RET RNF220 KLHL35 CUX2 ALK PRICKLE1 HBM TGFBR3 CCDC85A CYP26C1 DKKL1 PRDM13 STEAP2 ETV7 ZNF560 GGH SLC10A4 MATK PGAM2 VSNL1 PEG10 SNX22 C11orf21 ABCB4 GPD1L PTPRO RASGRF2 CPE AKR1E2 PON2 CILP2 RBPJL CHRNA7 HSPA1A YBX2 LRAT DSP ARHGAP20 KCND3 DPP10 THRB SIX4 BMP8B PIANP OTX1 GABRA5 NHLH2 GRM1 CDH1 ZNF518B ZNF57 USP43 CCSER1 RIBC2 WIPF3 DAW1 OAT KCNJ8 FBXO39 PAQR9 MAGI1 CFAP299 DNM3 LRRC75B ZBBX LAYN MNX1 PCLO EFNA5 ZNF214 WSCD2 SORBS1 HTRA3 SERHL2 ACY3 OGDHL TET1 MTUS2 CALCA FHIT PMEPA1 IRX2 HTR5A ZNF354C KCNJ6 SLC25A21 RAET1G FCHO2 SNCAIP DUOX2 NSUN7 CKB TMC5 SPTBN4 ISLR2 MACROD1 BOLL SLC17A9 SPRY4 SPATA6 TOMM20L HPN PCDHB6 PCDH8 CCDC78 H2AJ ZNF287 SYDE1 ZFHX4 EN1 ISL2 PEX11A SHTN1 BARX2 GPR85 HLA-DMB ZNF470 HMSD HLA-F DUSP26 GNG11 PTCHD4 NALF1 ADAM23 TSHR CREB5 DAB1 RBM24 TPST1 USP53 DEMA1 KIF19 FRAS1 TRIM17 FAM241B KCNQ1 ATOH1 DDAH2 PDE4D AFAP1L2 UNCX SIAH3 LRATD2 VEPH1 TDRD5 HLX PLCXD3 APBB2 ADCY4 COL13A1 SIAE HPSE RPRM MEST HAS2 CCNO PLEKHH2 FAM162B CNTN5 AHNAK2 RGS7BP DRC1 GRID2 CDH8 SP5 MMP16 ZPBP DCDC2 CIART LRRC49 PTPRB ZNF132 CASZ1 TRIM54 LRATD1 ARL4A G0S2 KANK3 ICAM1 ERICH6B SORCS3 PACS2 FKBP10 ATP11B SYT1 BHLHE22 PROM1 PRELID3A HFM1 CAMK1 CARD10 COL4A3 LHX9 CDH13 CADM2 CLSTN1 PLPPR4 MLXIPL RTBDN TPD52L1 KIF6 LYPD1 LRRC3B CNN3 DNAJC22 COL12A1 GABBR1 ETV1 EGLN3 CIDEA PDGFRA MEIOC RERG NEUROD2 GLB1L3 TLL1 PARVG SGCB FRMD5 PRSS22 PGR VAX2 HPCAL4 ULBP3 UNC80 SSPN PRKAR2A GPRC5A PLBD1 LMO3 NXPH4 DPCD NPY2R PKP4 FAM174B PLAGL1 STEAP4 ASNS GDF15 HOXD8 FAM135A USH1C PNPLA5 STMN1 FUOM P4HA3 MTUS1 PPM1E NEUROD1 CADM1 ALOX5 ERBB4 TMEM171 NCAN FOXL2NB NPY COXFA4L3 PPP1R14A VAMP3 PKP1 TJP1 DCC NDNF STXBP2 NR2F2 NKX6-1 PCDHAC1 PDE8B PCSK1 RAPGEF4 CFAP300 FUCA2 XKR6 LIN28A LYPD5 PRSS23 TNFRSF1B MTNR1B NPR3 BIK LRRC2 GPR83 SP9 POU3F2 FRY ZNF454 KHDRBS2 FZD5 SOWAHA DRAXIN C10orf88 ALX1 ART5 PRR15 TIMM8B DGKG LZTFL1 MTNR1A SH3GL3 ATP10A ABLIM3 WT1 IL12RB2 ARB2A TSPAN19 FAM43B RHOBTB1 ABHD5 BLCAP GABRA2 GFRA1 OLFM3 SLC19A3 CFAP276 STXBP5L SNX24 NLGN1 ZMYND10 ACTA1 HOXA4 H4C6 SLC7A14 FKBP1B SLITRK5 NGF ARC THBS1 TTC22 SOX17 VENTX PARD6G HNF1B KCTD1 WNK4 ARHGAP25 PRKN APBB1 POM121L2 PHOX2A GAL HRK SCIN GCA CHMP4C POGLUT2 DOCK1 KITLG TMEM45A HLF SDK2 ACTN2 ADAMTS3 SULF1 SNX31 ADRB2 IGF2BP1 CD1D MAD1L1 POU4F1 CEP126 ANTXR1 CACNA1A DGKZ SOX18 TRIM71 KLHL1 SOX8 SNAP25 DNAAF3 ZSCAN1 SIX6 SLIT3 C14orf39 EPHX2 CA10 HTR1E PRKAR1B APP FAM171B PLXDC2 CYP1B1 CABYR PAX1 ST7 MSRA DNAH6 MACROD2 PDZRN3 BMP8A CRHR2 CHRNB2 DYNLT5 FAM184B PRR18 LIMCH1 ST6GAL2 FLOT1 NCAM1 NOL4 RAET1L PLEKHG6 CFAP69 HSPA1L BARHL2 TSLP ONECUT2 TMEM108 EPHA6 LPAR2 EMILIN3 SLC38A3 HOXC8 ZNF385B IRF6 TBX1 ADAMTS15 HTRA1 TINAGL1 DYSF CCK SORBS2 LRRC56 SRD5A2 VWDE ZNF578 SLC25A27 EDN1 RNF175 OSBPL1A GALNTL6 CELSR3 PYCARD MATN3 H2AC25 RIMS1 FAM3B IFNLR1 MEOX2 KCNK9 ALCAM CAV2 KCNE1 ROR1 CCL28 NKX2-8 FAR1 CTSZ RAB6B RPS6KA2 BCAT1 AP3M2 SOX2 SLC22A5 GHSR COL26A1 FEZF1 TENM4 THSD1 IRAK2 GALNT3 LAMP5 PI4K2A GSTT1 TMEM216 PPP2R2B PRKAG2 OSR2 EDNRB CTNNA2 OSBPL5 SHISA4 OXTR HS3ST3B1 TWIST1 PRDM2 NOX4 LACTB2 SPMIP5 SH3RF3 MUL1 DUSP5 EPS8 RBP7 INSC RASSF6 WNT5A ASIC2 VIPR1 GJA3 GRIN2B CCDC40 ZNF215 CYS1 LCA5 ITGAV SPAG17 FAT1 GPC6 WDR86 CPT1C C10orf53 HOXD9 PNMA8A HOXA7 MMP17 CAMK2B FEZ1 CCND1 SYNDIG1L APLP1 GNAL PCDH9 PADI2 LAMA4 TRAM1L1 ADAMTS8 HOXA10 COL7A1 HOXC13 EVC HLA-G TBX20 ST6GALNAC5 PLAAT5 ALDH3A2 HSPA2 CCND2 SLC17A7 USP45 SLC2A10 TLX1 NMBR SWAP70 SCGB3A1 MCOLN3 CCNP FN1 AVPR1B RAD21L1 SDC1 IGSF11 BOC ZNF229 GPC5 BDNF GALM PPT2 OTP SGPP2 NHLRC1 KDELR3 TBX5 H2BC26 NELL1 PAX3 ROBO3 GARIN5B IRX4 NEUROG1 CNGA3 COL2A1 HOXC9 GMDS ARAP3 RBP1 RNF182 ADGRA1 WDR35 SYNE1 HOXB4 SGK1 CCDC63 ECE2 PARVA MSX2 TSPAN32 ARFGEF3 DZIP1L EDNRA FES CACNG2 MYO1E PARM1 PCOLCE2 EDN3 BMP3 CERS4 XKR9 DLX1 TPM1 SYN3 MTSS1 CFAP144 KRT18 PDGFD FADS6 FKBP9 UTS2R SYT14 FGF4 FIGLA CYP2R1 GNG7 IFT172 PC LDLRAP1 RUNX1T1 ADAM12 NPBWR1 CHST13 WNT3 KIF13A SPATS1 PLIN5 PCDHGB1 SCUBE2 INSM2 VSX1 NAGS ANXA5 LDAF1 NRN1 EMILIN2 MTCL3 ADAMTS17 FBXO2 KIAA1755 UPK3A CFAP221 CLDN9 IGFBP3 HOXD12 FAM78B PCDHAC2 MYRIP AHR CALCR TTC12 DNAH3 LTF ZNF385D KCNS1 KCNK13 SLC35F1 ZNF135 POU2AF3 ERICH3 SGMS2 ADIRF PLOD2 NWD2 PRAC2 ADCYAP1 PTGDR PRLR TGFA PPP2R3A CACNA1E PTPRT SLCO5A1 CLU TNFRSF18 FGF3 ZNF703 PHACTR3 PPP1R14C C3orf52 VWA3B BBS7 THSD7A ADRA2A ACP5 EBF3 PYCR1 ARHGAP8 SAMHD1 HTATIP2 CRIP3 ANKRD9 SLC27A2 NPR1 BEND4 TRPC4 C5orf52 SGCE DUSP15 SGSM1 AMPH GRM7 FRZB FGF10 BSX USP2 IER3 WFDC1 ARVCF CRB3 TFAP2E MIXL1 SPHK1 CHCHD5 KCNK10 ZSWIM2 NAV2 CD40 TAL1 ADAMTS5 ZNF793 ARHGEF26 SLC6A4 CLDN11 TNF PTGFR MAP9 ZNF177 C3orf70 PACRG FAM163A ADPRH MARCHF4 IGFBP1 ASTN1 NTNG1 CRYM PRDM6 PAIP2B DSCAML1 RARRES1 CHRM2 SLC18A2 C1QTNF2 RYR1 MTARC2 OSCP1 TBC1D12 CIMIP1 OTOP3 CYFIP1 EPHB3 SUOX EVX2 BEND6 C12orf56 MRAS PITX3 ADAMTS19 SST NKX2-5 BRINP2 SAMD12 MAP6 TBXT NANP SV2B NKX6-2 LGALS3 TLCD4 GAS2L3 L3MBTL3 ARSJ SIM1 SCGN KCNA1 VGLL2 BDKRB2 GCSAML B4GALNT4 FAM221A RGS16 EFEMP2 PITX1 ATP6V1C2 ZFP42 COL25A1 ME1 MRAP2 KATNAL2 WNT2B SKAP1 EPHA4 TBX3 MT3 PRRT1 TXNRD1 UEVLD KCNJ3 NPPB SMC1B LINGO3 DKK3 PWWP2B HPCA HPGD TMEM38A GSX1 LHX8 HS6ST3 ADD2 THBS2 ADARB2 C1orf94 CXCL12 KCNV1 RIC3 FBLN5 GLRA3 HCK HOXC10 FOXF1 ADGRV1 FAM124B SPR CNTN1 CYP1A1 TRIM15 DNAJA4 EFCAB10 LPL RASD2 ZNF879 ALDH1A3 PRLHR KLRG2 VCAN OPRK1 TRIM45 SLC6A20 TCEA3 HSPB8 PCDHGA2 COPS9 PPFIA2 AOX1 TGFB1I1 PKIB ARHGEF18 ADAM32 GPX3 A4GALT TMEM52 GALNT2 ZNF501 PPP1R9A STK32A OSBPL10 SALL1 OTUB2 VWA2 RPS6KL1 PPIC ADAMTS16 CLDN3 TBX18 TNFSF11 CLDN10 CHRNE SSTR2 NPM2 HOXC4 CSMD2 SLC4A11 HPSE2 FOXI2 ST8SIA2 STOX2 ACSF2 FOXG1 MYLIP ENTPD3 ST6GALNAC3 DSCAM CGAS SHOX2 EVA1A ETV4 GREB1L PTGS2 TUB LAMB1 CCDC148 DNAH9 GABRA1 NODAL SLFN13 CNR1 PAK5 ATP6V0A1 PTPN13 GCM2 LSAMP MARCHF11 CD74 CLXN VSX2 LHCGR PAWR C11orf87 SMIM7 MMP2 TDRD10 ANKEF1 FGFRL1 ZBTB8B KCNK4 REM1 FOXC2 ARHGAP29 TMEM132E LBX1 RSPO3 EVX1 VAX1 CFAP100 PHLDA2 PRR16 TAFA4 SLC25A33 MSX1 CDKN1C RHBDD1 FSCN1 C2CD4A SLC35F2 SHANK2 TRPA1 SDC2 ZNF804A NPNT PKNOX2 SNX32 RALYL PAMR1 GBX2 ALDH1L1 ACVR1C EBF1 LYPD6B RNF39 OLFM2 DHH COL1A2 LAMB2 DRD2 AADAT RHOD ADHFE1 FGF20 SYNPR P2RX6 RSPO4 DUOXA2 CFAP161 PYGO1 GGT1 ZC2HC1C NINL MAB21L1 DNAAF9 PSD PXDN SLC13A5 ABHD8 RASSF5 SLC30A2 TUFT1 RORA CCDC178 EFEMP1 RHBG NDFIP2 PRKD1 ESR1 ECHDC3 CDK5R2 CENPV KCNK6 GRHL2 CHAC1 NALCN RNF152 FGF12 ANKLE1 CAVIN3 WDR93 CCDC177 NR5A2 SFRP1 NRSN1 SCN9A SPATA18 SNTB1 DUOX1 PCDH20 HEY2 DDAH1 HCN4 RNF180 CA3 ST8SIA1 FEZF2 CHRNB4 NECTIN2 CD47 KLK7 TMEM229A BIVM EGFLAM LRRC8E SGIP1 COL23A1 SEC14L4 ULBP2 SEMA4C GNAS HELT SAMD5 ATP1B2 SHISA3 BCL2L10 ADRB3 CD34 SLC26A4 ZIC5 POU4F3 P4HA2 SPAG6 APOB PGLYRP1 HOOK1 MFSD2B PPP1R42 KCNK2 SERINC2 CADPS HECW1 STAC2 HEBP2 NRG2 SYT13 KLF5 COL14A1 RAPGEFL1 PAK6 GNMT TACR3 NICOL1 PMP22 BMP7 SOX5 MCOLN2 ELMOD1 LUZP2 CEND1 NPY1R TM6SF1 MOCS1 TBX15 COL9A3 GAS7 EPO ALDH1L2 AASS PLLP PAQR5 CFAP91 CADPS2 SPTSSB NACAD TMEM63C HHIPL1 RUSC1 HMX3 LMO4 HOXC11 LGMN ELAPOR1 TSSK3 HOXA9 TTLL9 PDLIM3 ZSWIM6 CCN1 ACSL6 TEKT3 WNT16 AK5 MPPED2 PID1 GDF7 RFX6 GAREM1 CPNE8 NTM FAM47E EFCAB12 ARNT2 NFIA LEKR1 DLC1 AIRE TOX2 SP8 ZNF418 OCA2 GATA2 COLGALT2 LST1 MAD2L2 IL12A PLA2R1 OXGR1 CPLX1 PEG3 RASGRF1 CTTN LMOD1 SCNN1G LSR AKAP12 ITGA8 TCF21 DUSP19 ELOVL3 PANX2 SYT6 GTF2IRD1 CELF2 FGFR2 UGGT2 HOXB9 PFKFB2 NR2F1 GLRB FSTL5 UPP1 HAAO FOXA2 MGARP CACNB4 SLCO4C1 CHAD TBXA2R ZIM2 TMEM196 DLL1 PTN CATSPERZ DDIT4L SLC6A11 FBXO17 TRABD2A HOXB7 CBS CYP51A1 IFI27L2 NAALAD2 PDE3A DLL3 ZNF391 COL19A1 GATA5 TTC14 ZNF154 FXYD1 SLC12A8 ALOX12B ENTPD7 CRYBA2 TACR1 GLT8D2 WNT1 HOXD1 GPR88 WASF3 RXRG EPHA5 SYCP2L COL21A1 MOGAT1 ARHGEF25 EFCAB6 ELAVL4 B4GALNT2 ATP6V0E2 CHFR NCKAP1 TRIL SLC16A11 SLC2A4 ANGPTL4 RBM38 TGM2 REC8 LTBP2 ACP7 LRRC32 LRRFIP1 SCN3B NKX2-3 EGR2 TNFRSF8 INTU SCG3 LAD1 LYNX1 RXFP3 VDR DMPK PDE2A KCNN3 GPR137B DOK7 PCSK9 UNC5C TGFBI DPYSL4 DLX5 CRCT1 SLFN5 ZNF696 MAP7 GRIA4 F2RL1 WWTR1 NKAIN3 DCLK2 CCDC39 SYT9 LPCAT2 L3MBTL4 PAX2 DBX2 PRKG1 DDR1 CRTAC1 LRIG3 KCNH1 FAM13C LHX1 ELOVL7 SETD9 CELSR1 KCNJ12 GRP FXYD7 EFS ABCB6 STK32B KLF15 PPP1R3C FGF9 TMEM26 KCNIP4 SLC1A3 SLC45A3 ERICH5 MRGPRF MORN4 PHF21B SLC6A2 CARTPT LMNA TRIB1 FAM24B KL ACVR2A LOX TNPO1 TTC39A SYT3 TRIM31 EIF5A2 TMEM98 PTPRG KCNN2 TOM1L1 TP73 FGFR4 SPOCK3 MYOCD MYADM MEIS2 NXPH3 LGALS3BP FAM149A THEM4 GULP1 SPEG NMUR1 DTD1 NELL2 CRABP1 POPDC3 SPOCK2 VGLL3 B3GNT7 GJD2 C14orf132 ENPP1 GRIN2A PKHD1L1 EPHB1 OLIG1 QRFPR DNAI3 CHN1 SEMA4B CALB2 HTR2A CDKL2 SNX7 ANO3 MTERF1 SASH1 COCH CYP2S1 GAREM2 ZC2HC1A BTBD17 RAB32 CD8A SLC27A6 SMPDL3A EPHB4 NPHS2 HEBP1 SCP2 ZNF296 MSC B4GALNT1 EYA4 TLX3 TRIM36 NKX2-6 GLIPR1L2 DRD1 GALNT16 CAP2 IMPACT DSC3 GRB10 REEP1 ZNF35 HOXD4 HAND2 ZNF232 SH2D5 PREX2 SYTL2 CA7 SCTR FREM2 GABRA4 TACC2 SIX5 KLF14 PON3 PTPRZ1 MYH14 SYCN KLHL14 COX6B2 GBX1 PRDM16 AMER3 TENT5B SLC35G1 FOXI3 ESYT3 ARHGAP22 EHHADH CGNL1 SYNDIG1 CHGB SPI1 OBSCN PDE5A RTKN2 FBLIM1 GATA4 FBXO16 POU2F3 ZNF544 RGS2 GALNT18 ABCB1 BNIP3 TMEM61 MKX COL11A2 CORO2B FBXO27 PGCKA1 GABRG3 CACNB2 HOXD13 ZNF512 ACSS3 KIF26B SCAND3 ZDBF2

Column: 41375_2024_2264_MOESM3_ESM.pdf-0-Unnamed_0
Genes (24): SUZ12 RPL5 IL7R FAT1 PHF6 BCL11B STAT5B SH2B3 RUNX1 PTEN JAK3 DNM2 NRAS JAK1 KRAS EP300 TP53 NOTCH1 FBXW7 SETD2 WT1 CNOT3 DNMT3A KMT2D
